Paper: PMC9527276
Source: Rummagene, which extracts columns of genes from supplementary tables. Genes are given as human symbols even where the study used another organism, and not in the table's order.

Column: DataSheet1.docx-0-Receptor_name
Caption: Click here for additional data file
Genes (18): GPR161, GPR22, GPR101, GPR12, LPAR4, P2RY8, TAAR9, GPR52, GPR3, GPR6, LPAR3, GPR34, ACKR3, GPR21, GPR174, P2RY10, LPAR2, GPR20
